Source: Rummagene, which extracts columns of genes from supplementary tables. Genes are given as human symbols even where the study used another organism, and not in the table's order.

Genes (19): APP, CREBBP, CTNNB1, CUL3, EGFR, ELAVL1, EP300, ESR1, GRB2, HDAC1, HSP90AA1, MDM2, NTRK1, NXF1, SRC, TP53, TRIM25, UBC, XPO1
Column: 41598_2019_Article_41539.nxml--Symbol
Caption: Table **1**  Top genes sorted by saturation, literature number and degreeTP53UBCEP300HDAC1MDM2GRB2CREBBPSRCCTNNB1ESR1EGFRHSP90AA1TRIM25APPNTRK1ELAVL1XPO1CUL3NXF1

Paper: PMC6428845
